Source: Rummagene, which extracts columns of genes from supplementary tables. Genes are given as human symbols even where the study used another organism, and not in the table's order.

Genes (7): TTC8, BBS5, BBS9, BBS7, BBS2, BBS4, BBS1
Column: 2046-2530-1-16.pdf-6-Gene; 2046-2530-1-16.nxml--Gene_name
Caption: Except for BBS**2**  Summary of BBS phenotypesBBS1BBS2BBS3BBS4BBS5BBS7BBS8BBS9

Genes (8): BBS9, ARL6, BBS2, BBS1, BBS5, TTC8, BBS4, BBS7
Column: 2046-2530-1-16.pdf-10-RNAi; 2046-2530-1-16.nxml--RNAi; 2046-2530-1-16-S8.docx-0-Cell_line
Caption: Except for BBS**2**  Summary of BBS phenotypesBBS1BBS2BBS3BBS4BBS5BBS7BBS8BBS9

Genes (6): BBS7, TTC8, BBS4, BBS9, BBS1, BBS2
Column: 2046-2530-1-16-S1.docx-0-Gene_Name
Caption: homology were then used to design constructs for RNAi using genomic DNA (Additional file **1**)  Additional file 1Table S1. Paramecium BBS sequences compared to Human BBS sequences  Click here for file

Paper: PMC3556005
